Source: Rummagene, which extracts columns of genes from supplementary tables. Genes are given as human symbols even where the study used another organism, and not in the table's order.

Genes (7): GBP4, HERC6, IFI44L, IFIT3, IRF7, IRF9, LGALS3BP
Column: jci-136-195652-s022.xlsx-S1f-BST2

Paper: PMC12948414
